Gene lists read by software from the paper's tables and supplementary files (Rummagene). Names were converted to human gene symbols, whatever the organism studied; row order is not kept.

Genes (46): ACAA2, ACO2, ACSBG2, ACTA1, AGRN, ALDH1A1, ANPEP, AP1G1, ARF4, ATP5F1D, ATP5PB, BCHE, BST1, CHIT1, CLIP1, CNOT11, DDX1, DKK3, DLD, EDN2, EFHC2, FABP4, GAPDH, GGACT, GOLM2, GOT2, GSTK1, GSTT1, LDHB, LMNB2, LY86, LYZ, MPG, NDUFS1, NFU1, OAS3, PARK7, PDHA1, RET, RPL13, RPS15A, RTN1, SEMA3C, SND1, TWSG1, VMO1
Column: mmc2.xlsx-UF-Gene_Name

Genes (141): ABCC3, ACAD9, ACADSB, ACE, ACOT13, ACP3, ACSF2, AGRN, ALAS1, ALDH2, APBB2, ARRDC1, ART1, ASAH1, ATP5F1A, BCHE, BROX, BSDC1, CALHM6, CCDC181, CD63, CD9, CEMIP2, CENPV, CFAP100, CFAP184, CFAP20, CFAP45, CFAP58, CGNL1, CLCNKB, CLDN10, CNOT2, COPA, CS, CTR9, CTSD, DDX17, DLAT, DNAJB6, DNAJC10, DRC4, DTWD1, EDIL3, ELAVL1, ENDOG, ENKD1, ENPP6, EPS8L2, ERH, GLUD2, GOT2, GPM6B, H2AZ2, HADHB, HAS2, HEXB, HNRNPA1, HNRNPAB, HP1BP3, HSPD1, IFI27, IFT46, IFT88, IVD, KIF9, LCA5, LEO1, LOC102724197, LUC7L3, LYZ, MCCC1, MCCC2, MFGE8, MLF1, MORN3, MRPL57, MSLN, MUC13, NDUFA2, NONO, OGDHL, PCCA, PCCB, PDCD6IP, PDK3, PGAP6, PIERCE1, PIGR, PPT1, PROM1, PRPF4, PRR18, PYCR1, RACK1, RASD1, REEP5, RIBC1, RP1, RPL13, RPL14, RPL17, RPL23A, RPL26L1, RPL30, RPL34, RPL6, RPL7, RPL7A, RPLP0, RPS15, RPS15A, RPS16, RPS3, RPS3A, RSAD1, SAMD15, SART3, SCPEP1, SDCBP2, SDHA, SLC37A4, SLC39A8, SLC5A1, SNRPA1, SNRPB2, SPACA9, SQOR, SRPK1, SRRM1, SRSF3, SRSF7, SSU72, SUCLG1, TLN2, TOM1L1, TPP1, UPK1B, UPK3BL1, VDAC2, WDR33
Column: mmc2.xlsx-EV-Gene_Name

Paper: PMC12596970
